Paper: PMC10975962
Gene lists read by software from the paper's tables and supplementary files (Rummagene). Names were converted to human gene symbols, whatever the organism studied; row order is not kept.

Column: nanomaterials-14-00509.nxml-Table_3-Group
Genes (6): BAG6, C6orf47, CLIC1, GPANK1, MSH5, PRB3
